Paper: PMC11717250
Gene lists read by software from the paper's tables and supplementary files (Rummagene). Names were converted to human gene symbols, whatever the organism studied; row order is not kept.

Column: pone.0310977.s001.xlsx-Supplementary_Table_1-Unnamed_1
Genes (64): CASS4 ICA1 USP6NL SORL1 BCKDK SPDYE3 EED MAF SEC61G TPCN1 CLNK GRN MYO15A BIN1 RASGEF1C EPHA1 PRKD3 TMEM106B JAZF1 SPPL2A SCIMP ADAM17 TNIP1 INPP5D DOC2A IL34 TSPAN14 PLEKHA1 PTK2B MME RBCK1 MS4A4A PLCG2 CTSH SHARPIN ANKH ACE WDR12 SNX1 APP HS3ST5 SPI1 UNC5CL ABCA7 PRDM7 UMAD1 COX7C HLA-DQA1 LILRB2 TSPOAP1 CD2AP IDUA WNT3 APH1B EPDR1 BLNK CR1 SIGLEC11 CLU SLC24A4 ANK3 SLC2A4RG FERMT2 ADAMTS1

Column: pone.0310977.s001.xlsx-Supplementary_Table_2-Unnamed_9
Genes (54): LUZP2 PCLO SLITRK3 SLC16A9 RAPGEF5 LRRK1 HUNK HK2 CDHR3 HS3ST3A1 TMEM178B KRAS CSMD1 CYTH3 TACC2 GAB2 TENM4 SKA1 SSBP2 CFAP95 LOXL2 BIN1 PLEKHB2 ERC2 ZNF706 SRBD1 COL4A2 CPNE5 BCL2 RXFP1 PTPRM PBX1 CHEK2 ELSPBP1 GPAM VAMP8 PREX1 CCL22 LIN7C TTYH2 ARHGEF19 SIPA1L3 CFAP54 GPHA2 CDH13 PDE1C RUNX1 SH3PXD2A MACROH2A2 CELF2 CNTN5 NAA16 GNA15 CDH2
